Gene lists read by software from the paper's tables and supplementary files (Rummagene). Names were converted to human gene symbols, whatever the organism studied; row order is not kept.

Genes (21): TLCD3A, NARS1, TRIT1, SPATC1, GEMIN4, ALDH18A1, FN3K, SLC71A2, FAT1, TRAPPC4, SLC4A10, MDGA2, MAST3, MBOAT7, CDH20, ALG13, HSPA14, TMEM161B, TUBA1A, ATP8A2, ZBTB40
Column: v1.xml-Table_1-Unnamed_3

Paper: PMC13003759
